Paper: PMC3914783
Gene lists read by software from the paper's tables and supplementary files (Rummagene). Names were converted to human gene symbols, whatever the organism studied; row order is not kept.

Column: pone.0082030.pdf-0-Abbr
Genes (21): ACTB, CAPN2, ILF2, PSMB6, GAPDH, HDAC1, HPRT1, TFRC, EEF1A1, RPL37A, PPIA, GUSB, CASC3, RPLP0, TAF7, UBE2D2, SRP14, EZR, B2M, GK, HYAL2
